Paper: PMC7181734
Gene lists read by software from the paper's tables and supplementary files (Rummagene). Names were converted to human gene symbols, whatever the organism studied; row order is not kept.

Column: 41467_2020_15913_MOESM16_ESM.xlsx-Sheet1-Gene
Caption: Supplementary Dataset 13
Genes (964): A2M AADAT AASS ABCA1 ABCA2 ABCF3 ABHD16A ABO ACACA ACADL ACADVL ACP2 ACP3 ACSBG1 ACSM3 ACTR3B ACY1 ADAMTSL4 ADHFE1 ADIPOR1 ADIPOR2 ADPGK ADPRM ADRB1 ADRB2 AFAP1 AFMID AFTPH AGAP1 AGAP4 AGO3 AGPS AGRN AHCY AHDC1 AHR AKAP1 ALAD ALCAM ALDH3A2 ALG12 ALG2 ALG3 ALG8 ALKBH1 AMD1 AMER1 ANPEP AP2A2 APOL6 APPL2 ARAF ARFIP2 ARHGAP35 ARHGAP39 ARHGAP45 ARHGEF17 ARHGEF6 ARL10 ARMC6 ARMC9 ARMCX3 ARRDC1 ARSD ASAP1 ASPA ASTE1 ATF1 ATG16L1 ATG4B ATP11A ATP1B2 ATP2C1 ATP6AP1 ATP6V0B ATP6V1C2 ATPAF2 ATRNL1 ATXN3 AUH AXIN2 AZGP1 B3GALT4 B4GALT3 BAIAP2 BAIAP2L2 BAIAP3 BCAP29 BCDIN3D BCL9L BICC1 BLTP2 BMP5 BMPR1B BNIP3 BOC BSDC1 BTBD19 BTBD9 C10orf95 C17orf100 C1QL1 C1QTNF7 C1orf210 C1orf56 C22orf23 C6orf52 C7 C8orf76 C8orf82 C9orf152 C9orf72 CAB39L CABLES1 CACNA1C CAMK1D CAMSAP3 CANT1 CAPN6 CASTOR1 CBFA2T2 CBL CBX6 CC2D2A CCDC152 CCDC180 CCDC22 CCDC68 CCDC74A CCDC88A CCND1 CCND2 CD37 CD46 CDAN1 CDC14B CDK3 CENPS-CORT CEP170 CEP350 CEP70 CEP85L CEP89 CERK CFAP298 CFI CHCHD7 CHD4 CHD9 CHI3L2 CHMP1A CLASP1 CLCN5 CLEC3A CLEC7A CLIP2 CLMP CMC2 CMTM8 CNDP2 CNKSR1 CNOT3 CNTNAP1 COA4 COASY COG3 COG5 COG7 COL14A1 COL5A1 COL5A2 COL6A3 COPS7A COQ2 COQ4 CORO1B CPA3 CPEB3 CPNE4 CPNE5 CREB3L4 CRELD1 CRNKL1 CSAD CSF2RB CSGALNACT2 CTBS CTDSP1 CXCL12 CYB561 CYB561D2 CYB5D1 CYGB CYLD CYP39A1 CYP51A1 CYTH1 DCHS1 DCXR DDHD1 DDIT4 DDR2 DDTL DENND2A DHCR24 DHPS DHRSX DHTKD1 DHX57 DMWD DNAJB1 DNALI1 DNMT1 DNMT3A DOCK10 DOLPP1 DPAGT1 DPP4 DPYD DRG2 DST DSTYK DUSP28 DVL2 DZIP1 EBF1 EBP EDIL3 EEF1AKMT3 EEIG2 EFCAB12 EFEMP1 EGR1 EHD3 EIF2AK1 EIF2AK2 EIF2B4 ELK3 ELL3 ELMO2 ELMO3 ELOVL7 EMC8 EMILIN1 EML5 ENDOD1 ENOPH1 ENPEP ENTREP1 EPB41L2 EPB41L5 EPHA3 ERG28 ERGIC1 ERI2 ERO1B EVC EXTL3 FAAH FAAH2 FAM107B FAM117B FAM133B FAM168A FAM174B FAM20A FAM219B FAM227B FAM53B FAN1 FAT1 FAT4 FBLN1 FBN1 FBXL18 FBXO33 FBXO34 FBXO42 FCGR2C FCN2 FDFT1 FDPS FER FGD3 FGD6 FGF10 FGF7 FGGY FITM2 FKBP1B FLI1 FLRT2 FNBP1L FOXA1 FOXK1 FRAT1 FRRS1L FSD2 FUCA1 FYRD1 FZD2 G6PC3 GAB2 GABARAPL1 GAL3ST4 GALC GALK2 GALNT10 GAS2L1 GAS7 GASK1B GATA6 GCNT2 GFOD1 GFRA1 GGPS1 GJC3 GJD3 GLA GLI1 GLI2 GLI3 GLIS2 GLO1 GLRX GMPPA GNG2 GNL3 GNL3L GNPDA1 GNPTG GOLGA8R GOLPH3 GORASP1 GPATCH2 GPC6 GPD1L GPHRB GPR108 GPT2 GRAMD2B GRIK5 GSS GSTZ1 GTF3C6 GXYLT2 H2BC21 H2BC5 HDAC4 HDHD2 HDHD5 HEBP2 HEG1 HELLS HELZ2 HEMK1 HERC1 HERPUD1 HGD HIC1 HID1 HIF1AN HLCS HMCN2 HMGCS1 HNRNPA3 HNRNPC HNRNPD HOXD1 HS6ST2 HSD17B13 HSD17B4 HSD17B8 HSPA1A HSPA1B HSPA1L HSPA6 HTT HUS1 HYCC1 HYPK IBA57 ICA1 ICAM5 IER5 IFFO2 IFRD2 IFT57 IGF1R IGF2 IGSF9B IKZF1 IL17RB IL17RD IL20RA IL2RB INKA2 INS-IGF2 INSIG1 INTS14 IRF2BPL ITGAM ITGB2 ITPR1 JAK3 KCNN2 KCTD3 KIAA0319L KIAA1614 KIRREL1 KLF12 KLF7 KLHL11 KLK2 KLK3 KMT2A KMT2E KMT5B KPNA1 KRT80 KRTCAP3 KYAT1 LAIR1 LAMA2 LAMB1 LARP4B LGALS2 LIG3 LLGL1 LNX1 LRIG1 LRP1 LRRC14 LRRC24 LRRD1 LRRFIP2 LRRK2 LRRN3 LUC7L2 LUM LZTS1 MACF1 MAGIX MAL MAN1A1 MANEAL MAOA MAP1A MAP1B MAP3K11 MAP4K1 MAP4K4 MAPKAPK5 MASP2 MAST3 MATCAP2 MATN2 MAVS MAX MBD5 MBLAC1 MBNL1 MCRIP2 MDN1 MEAF6 MEGF8 MEOX1 METTL25B MFAP4 MFNG MGA MICALL1 MIDEAS MIEN1 MIS12 MLPH MLXIP MLXIPL MLYCD MME MOGS MPC2 MPDU1 MPZL3 MRC2 MRPL21 MRPL3 MRPS7 MS4A2 MSC MSMO1 MSX2 MTCL2 MTG1 MTHFD2L MTMR10 MTREX MVD MVK MXRA5 MYBPC1 MYO1F MYORG NAALAD2 NANS NAPG NARS2 NAV1 NAV3 NAXD NBR1 NCAPD3 NCF2 NCKAP1L NDNF NDRG3 NDST1 NECAB3 NECAP1 NELFCD NELL1 NEO1 NEU1 NF2 NFAT5 NFE2L3 NFIX NID2 NIT1 NKD1 NLK NLRC3 NLRC5 NOL3 NOL9 NPDC1 NPIPA1 NPIPA8 NPPA NR2F1 NRIP2 NRK NRP1 NSD1 NSUN7 NT5DC3 NUDT12 NUDT19 NUDT3 NUDT9 NXF1 OAZ3 ODR4 OFD1 OLFML1 ORAI2 ORMDL2 OSBPL8 P2RX7 PABPC1L2A PABPC1L2B PACSIN2 PADI2 PAK1IP1 PAK4 PAPPA PAPSS2 PASK PBDC1 PCCA PCDH18 PCDHB2 PCID2 PCNX1 PDE3B PDE7B PDGFRA PDHX PDIA6 PDZD2 PEAK1 PER3 PEX10 PEX11A PEX11B PEX13 PEX2 PEX6 PEX7 PGAP2 PGAP6 PGM3 PGR PHF23 PICK1 PIEZO2 PIGH PIGN PIGO PIP4P1 PKD1 PKDCC PLCB2 PLEC PLEKHA4 PLEKHA5 PLEKHH1 PLLP PLPP5 PLPP6 PLXDC2 PLXNA1 PLXNC1 PM20D2 PNKD POMGNT1 POSTN PPM1B PPM1F PPP1R10 PPP1R11 PPP1R13B PPP1R16A PPP1R16B PRCD PRDM8 PREB PREX2 PRICKLE1 PRKCD PRRC2B PRRT1 PSKH1 PSMD7 PSMG4 PTEN PTOV1 PTP4A2 PTPN18 PTPRG PUS10 QKI QSER1 RAB1B RAB30 RAB37 RAB3IP RABL3 RAC2 RAC3 RAD18 RASGRF2 RASL10A RBBP6 RBFOX2 RBM14-RBM4 RBM24 RBM4 RCSD1 RDH11 RER1 RESF1 RETREG1 RETREG2 REV3L RFFL RFX7 RGL1 RGL2 RHOJ RIC3 RIMS3 RIOX1 RMI1 RNF144A RNF185 RNF213 ROCK2 RORB RORC RPRD1A RPRD2 RPS6KB2 RPTOR RRP7A RSF1 RSPH1 RTCA RUNDC1 RUNX3 RUSF1 S1PR2 S1PR3 SAMHD1 SAMSN1 SAR1B SBNO1 SCAMP3 SCAMP4 SCN7A SCPEP1 SCUBE3 SEC11C SELENOP SELENOS SEMA4G SERHL2 SERINC4 SERP1 SERPING1 SESN1 SESN3 SETBP1 SETD6 SFRP1 SFT2D1 SFT2D2 SFT2D3 SGCD SGK3 SGSM3 SH2B3 SH3BP2 SH3BP5L SH3KBP1 SIAH2 SIDT2 SKI SLC13A3 SLC17A5 SLC22A23 SLC22A3 SLC25A1 SLC25A16 SLC25A17 SLC25A20 SLC25A26 SLC27A2 SLC29A2 SLC2A12 SLC30A5 SLC30A9 SLC33A2 SLC35B3 SLC35E3 SLC35H1 SLC37A1 SLC37A4 SLC38A10 SLC39A6 SLC39A9 SLC43A3 SLC44A4 SLC45A3 SLC50A1 SLC5A2 SLC7A8 SLFN11 SLIT2 SLIT3 SMAD1 SMG6 SMIM22 SMPD2 SMS SNAP23 SNORC SNRK SNX25 SNX29 SNX4 SNX8 SOBP SORCS2 SOS1 SPATA24 SPCS2 SPCS3 SPDEF SPOCK1 SPOCK2 SPON1 SPON2 SPRED1 SPRY4 SPRYD3 SPRYD4 SPTBN1 SRGAP1 SRGAP2C SRSF1 SRSF5 SRSF6 SRSF9 SS18L2 SSC5D SSPN ST3GAL2 STAMBP STARD3NL STEAP1 STEAP2 STEAP4 STIMATE STK10 STK39 STRADB STXBP2 STYK1 SULT1C4 SUPT5H SV2A SYNE1 SYNGAP1 SYNGR2 SYNPO SYT11 SYT17 SYVN1 TAC1 TASP1 TBC1D10A TBC1D16 TBCE TBPL1 TBX4 TCF21 TCF7 TCF7L2 TCP11L1 TEAD1 TEF TEFM TESK2 TGDS TGFB1 THAP9 THOP1 THSD7A THTPA THUMPD1 TM2D1 TM6SF2 TM7SF2 TMCO4 TMEM120A TMEM131L TMEM134 TMEM178B TMEM179B TMEM214 TMEM238 TMEM254 TMEM268 TMEM41B TMEM87B TMPRSS2 TMSB15A TMTC4 TMX2 TNRC18 TOX3 TPD52 TRAF3 TRAM2 TRAPPC4 TRERF1 TRHDE TRIB1 TRIL TRIM27 TRIM6 TRIM68 TRIQK TRMT10A TRPC4 TRPM4 TRPS1 TRPT1 TSC22D1 TSC22D3 TSHZ2 TSTD1 TTC17 TTC19 TTC28 TUBGCP4 TXNDC11 TXNDC16 UAP1 UBE2J1 UBE2Z UBR2 UBR5 UBXN2A UBXN4 UNC13B UNC5C UPRT USP14 USP27X VAV1 VCAM1 VCAN VEGFA VIPR1 VMA12 VPS13B VPS26B VSIR VSTM4 VWF WASF2 WBP2 WDR6 WHRN WIPI1 WRN XPNPEP1 YIPF1 YIPF3 ZBED8L ZBTB3 ZC3H14 ZC3HAV1L ZDHHC12 ZDHHC16 ZEB1 ZEB2 ZFAND4 ZFP41 ZFTA ZFYVE21 ZG16B ZMAT3 ZMYND19 ZNF101 ZNF227 ZNF235 ZNF239 ZNF274 ZNF319 ZNF407 ZNF423 ZNF426 ZNF469 ZNF473 ZNF503 ZNF552 ZNF557 ZNF563 ZNF57 ZNF576 ZNF589 ZNF618 ZNF660 ZNF674 ZNF70 ZNF75D ZNF761 ZNF789 ZNF793 ZNF827 ZNF830

Column: 41467_2020_15913_MOESM14_ESM.xlsx-Sheet1-Gene
Caption: Supplementary Dataset 11
Genes (531): ABAT ABHD1 ABHD11 ABLIM3 ACADL ACAT2 ACOT13 ACP3 ACSM1 ACSM3 ACTL10 ACY1 ADAM19 ADCY3 ADI1 ADM2 ADPRM ADRB1 AHCY AKAP7 ALDH3B1 AMACR ANKRD37 ANO7 AP1M2 AP1S1 APEH APOO AQP11 ARFIP2 ARG2 ARHGEF17 ARL10 ARRDC1 ARSD ASCL2 ASTN2 ATP1B2 ATP6V0E2 ATP6V1C2 ATP6V1G1 ATP6V1H AZGP1 B3GALT4 BAIAP2 BAIAP2L1 BCAT2 BEND4 BEX1 BEX2 BIK BMPR1B BNIP3 BOC BOLA3 BRI3 C10orf95 C17orf58 C18orf32 C1QTNF7 C1orf115 C1orf210 C1orf53 C6orf52 C9orf152 CAMSAP3 CANT1 CBR1 CCDC3 CD38 CD9 CDC42EP5 CELF2 CENPS-CORT CERS4 CFC1 CFC1B CHAF1A CHCHD1 CHCHD7 CHMP5 CHRM1 CIMAP3 CLDN3 CLIC1 CLUL1 CMAS CMC2 CMTM8 CNDP2 CNKSR1 CNTD1 COA4 COL5A2 COL6A3 COPZ1 COQ5 COQ6 CORO1B COX16 COX5B COX7A2L CPNE4 CRB3 CREB3 CREB3L4 CRLS1 CSF1 CUX2 CWH43 CYB561 CYP39A1 DAP3 DBI DCAF11 DCHS1 DCTPP1 DCXR DDT DEFB132 DHDH DHRS13 DHRS7 DHRS7B DNAJC25 DNAJC25-GNG10 DNER DPP4 DPY30 DPYS DTNB DYNLT1 EBP EBPL ECHS1 ECI1 EHD3 EIF2AK1 EIPR1 ELAC1 ELK4 ELMO3 ELOVL2 ELOVL7 EMC7 EMC8 EMG1 ENPEP ENTPD2 ENTPD5 ENTREP1 EPB41L2 EPB41L4B EPCAM EPHX2 ERG28 ERGIC1 FAAH FAAH2 FAM174B FAM24B FAM3B FBN1 FBXO25 FCN2 FDFT1 FDPS FDX1 FGGY FKBP1A FLOT2 FUCA1 FXYD3 GAB2 GABARAPL2 GABRG3 GAS7 GCAT GCNT2 GFOD1 GFUS GGPS1 GJB1 GJC3 GLI2 GLO1 GLRX2 GLUD1 GMPR GNG4 GNMT GON7 GPHRB GPR160 GPRC5C GPT2 GREB1 GRIN1 GRTP1 GSTZ1 GTF3C6 H1-2 H2AC18 H2AC25 H2AC6 H2AC8 H2BC12 H2BC21 H2BC5 H4C14 H4C15 H4C8 HDHD2 HDHD5 HEBP2 HGD HID1 HINT1 HMGCL HMGN2 HYCC1 ICA1 IDH1 IDI1 IER3IP1 IFRD2 IL15RA IL17RC ILF2 INPP5B ISCA2 JTB KANK2 KCNH2 KCNH6 KCNN2 KGD4 KIAA1614 KIF5C KIRREL1 KLF7 KLK2 KLK3 KRT18 KRT8 KYAT1 LAMTOR1 LPAR3 LRRC26 LSM6 LTAP1 LYNX1 LYSET MAGED1 MAGIX MANEAL MARCKSL1 MARVELD3 MEAF6 MED19 MED20 MEOX1 MESD MESP1 MFAP4 MGST2 MIEN1 MLPH MMAB MORN2 MPC2 MPRIP MRPL3 MRPL32 MRPL36 MRPL43 MRPL48 MRPL52 MRPL53 MRPS18A MRPS23 MSMO1 MTFP1 MTG1 MTHFD2L MTHFS MTREX MTX2 MVK MYBPC1 NALF2 NANS NAPA NARS2 NAV1 NDRG1 NDRG3 NDUFA6 NDUFA7 NDUFV2 NECAB3 NEFL NID1 NID2 NIPAL3 NKX3-1 NPIPA1 NR2F1 NTAQ1 NUDT15 NUDT16L1 NUPR2 NXPE3 NXPH4 OAZ3 OCIAD2 ORMDL2 OSR2 OVOL2 PAK1IP1 PAK4 PAQR4 PASK PBDC1 PDE7B PDGFRB PDIA3 PDIA4 PDIA5 PDIA6 PDSS2 PEAK1 PEX11A PEX7 PGAP6 PHF19 PHF23 PHGDH PHOSPHO2 PIGH PITHD1 PKD1 PKMYT1 PLA2G7 PLEKHH1 PLEKHH2 PLGRKT PLPP5 PLPP6 PLXDC1 PLXNA1 PNKD PNPLA4 PODXL2 POLB POLR1C PPIF PPIH PPM1H PPP1CA PPP1R13B PRDX4 PRDX6 PRICKLE1 PRRG2 PRSS8 PRTFDC1 PRXL2A PSAT1 PSMA2 PSMD7 PSMG4 PTGR1 PTPMT1 PTPN18 PTRHD1 PYCR1 QDPR RAB26 RAB27A RAB3B RAB4A RAB5IF RAB6C RAC3 RBM14-RBM4 RBM4 RBP7 RCAN3 RDH11 RFPL1 RFPL2 RFTN1 RHCE RIDA RIMS3 RIPOR3 RNPEP RORC RPS6KA1 RSPH1 RSPH9 RUNDC1 RWDD2A SAPCD2 SCCPDH SDC3 SEC11C SEC14L2 SEMA4G SERINC2 SERINC4 SERP1 SGSM3 SH3RF3 SLC13A3 SLC22A23 SLC23A1 SLC25A20 SLC27A2 SLC30A4 SLC35B1 SLC37A4 SLC44A4 SLC45A3 SLC50A1 SLC52A3 SLC60A1 SLC7A8 SLC9A2 SLCO5A1 SLIT3 SMCO4 SMIM22 SMPD2 SMS SORD SPCS1 SPCS2 SPDEF SPINT2 SPR SPRYD4 SRGAP2 SRP19 SRP9 SRPRB SRSF9 SS18L2 SSC5D SSR2 ST20-MTHFS STARD3NL STEAP1 STXBP2 STXBP6 STYK1 SULT1C4 SV2B SYDE1 SYNJ2BP-COX16 SYNPO SYT11 SYT17 SYT7 TBL2 TBX4 TCEA3 TDP2 TDRKH TESC TESK2 TGIF2-RAB5IF TIMM23 TIMP2 TLCD1 TM7SF2 TM9SF1 TMA7 TMC4 TMCO4 TMEFF2 TMEM101 TMEM11 TMEM134 TMEM14B TMEM14C TMEM178B TMEM179B TMEM220 TMEM223 TMEM238 TMEM254 TMEM59 TMPRSS2 TMSB15A TNK1 TNS1 TOMM22 TOX2 TP53RK TPD52 TRAF5 TRAM2 TRAPPC4 TREX1 TRIB3 TRIM36 TRPM4 TRPM8 TSPAN1 TSPAN18 TSPAN8 TSTD1 TXNL4A UAP1 UBE2N UQCRH VIPR1 VPS25 VSTM4 VTI1B YIPF1 YWHAE ZBTB42 ZG16B ZNF350 ZNF473 ZNF761 ZNF813 ZNF827

Column: 41467_2020_15913_MOESM12_ESM.xlsx-Sheet1-Gene
Caption: Supplementary Dataset 9
Genes (391): AADAT ABCA1 ABCA2 ABHD3 ABO ACADL ACP6 ACSBG1 ACTR3B ACY3 ADAMTSL4 ADHFE1 ADIPOR2 ADPRM ADSS2 AGRN AHDC1 AKAP1 ALAD ALKBH1 ALOX15B AMPD3 ANGPT2 ANKRD46 ANPEP AP2A2 APBA2 APBB1IP ARHGAP1 ARHGAP30 ARHGAP35 ARHGAP45 ARMCX3 ARRDC1 ARSK ATF1 ATP11A ATP1B2 ATRNL1 AXIN2 BBC3 BCL9L BET1 BIN2 BMP5 BNIPL BSDC1 BTNL9 C1QL1 C3 C6orf52 C7 C8orf76 CABLES1 CACNA1C CACNA2D1 CARTPT CBLL1 CBX6 CCDC68 CCDC74A CCDC74B CCND1 CD177 CD37 CD5 CDC14B CEP89 CFAP298 CFI CHCHD7 CHI3L2 CKLF-CMTM1 CLEC3A CLIP2 CMTM3 COL14A1 COQ2 COQ9 CORO1A COXFA4L3 CSF2RB CSF3R CXCR5 CYGB CYP2U1 CYP3A5 CYP4F2 CYP51A1 DCHS1 DNAJB1 DNALI1 DNER DNMT1 DOK3 E2F1 EDIL3 EHD3 EMC8 ENPEP ENPP6 EPB41L4B EPHA5 ERI2 ERO1B ESPN EVC EVI2B FAAP24 FADS2 FAIM2 FAM20A FAM227B FAM53B FBXL18 FCGR2C FERMT3 FGD3 FKBP1B FLRT2 FMNL1 FNBP1L FOXK1 FSCN1 FSD2 FYRD1 FZD2 GAL3ST4 GALC GALE GALK2 GALNT10 GATA6 GLB1L3 GLI3 GLIS2 GLRX GMIP GNG2 GPC6 GPHRB GPR68 GSTM3 GTF2E2 GXYLT2 H2BC21 HAPLN3 HEBP2 HELZ2 HENMT1 HMCN2 HMGCS1 HMGN5 HNRNPUL1 HOXD1 HS6ST2 HSD17B13 HSD17B7 HSPA1A HSPA1B HSPA1L HSPA6 ICAM5 IER5 IFT57 IGF2 IL17RB IL17RD IL20RA IL27RA IL2RB IL34 IL36R INKA2 INS-IGF2 INSIG1 IQSEC3 ITGAL ITGAM ITGB2 KCNN2 KL KNSTRN KRT14 KRT80 KYAT1 LAIR1 LCP2 LGALS2 LLGL1 LRP1 LRRD1 LRRFIP2 LRRN3 LSS LTB LY86 LZTS1 MACF1 MAGIX MAOA MAP1A MAP3K11 MAP3K15 MAP4K1 MASP2 MATN2 MEAF6 MEOX1 MFAP4 MFAP5 MFNG MLX MLXIPL MME MNDA MPZ MS4A2 MSC MSMO1 MSX2 MTMR2 MTREX MVK MYH9 MYO1F MYO1G MYOZ1 NAV1 NAXD NCF2 NDST1 NELFCD NELL1 NF2 NFIX NKD1 NLK NOTCH1 NOTCH3 NPPA NRK NT5DC3 NUDT12 NUDT9 NXPE4 OLFML1 ORAI2 PABPC1L2A PABPC1L2B PADI2 PAK1IP1 PAPPA PAPSS2 PCDHB2 PDZK1IP1 PEX2 PEX6 PGAP2 PGC PHKG1 PLEC PLLP PLPP6 POPDC2 POSTN PPM1B PPP1R10 PPP1R11 PPP1R16B PRDM8 PRRT1 PSCA PSKH1 PSMG4 PUDP QSOX1 RAC2 RAD18 RBM20 RBM24 RBM48 RECQL4 RER1 RHOJ RIMS3 RIN3 RIOX1 RMI1 RNF213 RNLS RPRD1A RPS6KA4 RSAD2 RSPO2 RTCA RUNX3 S1PR2 SASH3 SCG2 SCPEP1 SCUBE3 SEMA4G SERHL2 SERPINE2 SFRP1 SGSM3 SH2B3 SH3BP2 SH3KBP1 SIX2 SLC22A23 SLC25A17 SLC25A18 SLC25A20 SLC29A2 SLC2A12 SLC35B3 SLC38A4 SLC43A3 SLC5A8 SLIT3 SNAP91 SNCA SNX25 SNX8 SOBP SOX4 SPI1 SPNS2 SPOCK2 SPON2 SPRYD3 STC1 STC2 STK39 STRADB STYK1 SULT1C4 SV2A TBC1D16 TBC1D30 TBPL1 TCF21 TCF7 TEF TGFB1 TIPE3 TMEM132A TMEM150A TMEM220 TMEM45A TNRC18 TP73 TRAF3 TRERF1 TRHDE TRIL TRIM27 TRIM6 TRMT10A TRPC4 TSC22D3 TSSK4 TTC12 UNC13B UQCC1 USP27X VCAM1 VCAN VEGFA VMA12 VWF WASF2 WNT5B ZBED8L ZFP41 ZMAT3 ZNF223 ZNF229 ZNF239 ZNF319 ZNF423 ZNF469 ZNF473 ZNF503 ZNF552 ZNF618 ZNF75D ZNF789 ZSCAN21

Column: 41467_2020_15913_MOESM9_ESM.xlsx-Sheet1-TCGA_PCA_mutations; 41467_2020_15913_MOESM11_ESM.xlsx-Sheet1-TCGA_PCA_mutations
Caption: Supplementary Dataset 6
Genes (22): AKT1 ATM BRAF BRCA2 CDK12 CDKN1B CHD1 CTNNB1 FOXA1 HRAS IDH1 KMT2C KMT2D MED12 NKX3-1 PIK3CA PTEN RB1 SPOP TP53 ZMYM3 ZNF770

Column: 41467_2020_15913_MOESM13_ESM.xlsx-Sheet1-genenames
Caption: Supplementary Dataset 10
Genes (315): ABCA1 ABCA3 ABCC9 ABHD12B ACRBP ADAM30 ADAMTS20 ADCY2 ADM2 AGPAT2 AKR7L ALX1 ASCL2 ATP5MJ B3GNT2 BAIAP2L2 BARHL2 BCL2L11 BHLHE22 BNC1 BSND BTG4 C14orf39 C1QTNF9B C6orf58 C8orf48 CAPN12 CC2D1A CCDC134 CD93 CDHR5 CDKN2A CDX1 CFAP100 CFAP53 CGREF1 CHAD CIMIP1 CLCN4 CLCNKA CMTM2 CNMD CNPY1 COCH COL24A1 COMP CORO6 COX4I2 COXFA4L3 CYP26C1 CYP4F2 CYTL1 DBX1 DENND6B DHX32 DHX40 DLX1 DMRTA2 DNLZ DRD5 E2F8 EIF4E3 EMILIN3 EMX2 EPHX3 EPO ERAS ESRRG EVX2 FABP5 FAM174C FAM184B FAM217B FAM228A FANK1 FBXO44 FEZF1 FIGLA FKBP4 FNDC1 FOXB1 FOXE1 FTCD G3BP1 GAREM2 GATA3 GBX1 GCM2 GDF7 GJA3 GMPR2 GRIA3 GSC GSTZ1 HAND2 HCN1 HENMT1 HHIP HLX HMGA1 HOATZ HOOK2 HORMAD2 HOXA5 HOXA6 HOXB4 HOXC9 HOXD1 HOXD12 HSD17B14 HTR2C HTRA3 HTRA4 IFFO2 IGF2BP1 IGF2BP2 IL17RC IL17REL IRX2 IVNS1ABP IZUMO4 KAT2A KCNQ5 KCNS1 KDM2A KIAA1210 KLF11 KLF4 KLHDC7B KLHL34 KRT15 LBH LBX1 LBX2 LEFTY1 LKAAEAR1 LRRC4 LRRC73 LTK LY75 LY75-CD302 MAB21L1 MAB21L2 MAL MAMSTR MEGF10 MLNR MLX MMP23B MMRN2 MRGPRE MRGPRG MROH6 MRPL34 MSLN MST1R MT1A MT1E MT1G MT1H MUC6 MYO15B NDUFA13 NEFM NID2 NKX2-1 NKX2-2 NKX2-3 NKX2-5 NKX2-6 NKX2-8 NKX3-2 NPAS3 NPBWR2 NPFFR1 NPY NR2E1 NSD1 NUDT14 NUDT5 NUP210 OCA2 OLIG3 ONECUT1 OSR2 OSTM1 OTX1 OTX2 PAX5 PAX6 PAX7 PCDH17 PCDHGB6 PCDHGC4 PCK2 PDCD1 PDGFRA PDLIM1 PEAK3 PEAR1 PGF PKN1 PKP3 PLEKHA2 PLEKHG1 PNMT POLE2 PPP1R12C PRDM13 PRDM14 PRMT3 PROCA1 PROSER3 PRRX1 PSMG4 PTPA PTPRN2 PYY RAB38 RASGRP2 RASIP1 RASL12 RASSF1 RBM24 RBP1 RGL3 RGPD8 RHPN2 RIPPLY3 RNF111 RPP25 RPS6KA3 RRAD RSPH6A RSRC1 S1PR3 SCT SDHAF1 SEMA6A SERF2 SERINC5 SFMBT1 SFTPD SHE SHISAL2A SHOX2 SIM1 SIM2 SIX6 SLC13A5 SLC1A2 SLC30A4 SLC38A2 SLC39A13 SLC4A10 SLC4A2 SLFN13 SMIM24 SNAP25 SOX13 SOX17 SOX30 SP5 SP9 SPAG6 SPATS1 SPEG SPRED3 SPSB3 STX16 TAL1 TBX15 TBX4 TBX5 TBXT TCF15 TERT TFAP2B THBD TLX3 TMC6 TMEM171 TMEM176A TMEM184A TMEM88 TMSB4Y TP73 TPPP3 TPSG1 TRIM67 TTI2 TTLL10 TTLL8 TUBB6 TWIST2 UCN UHRF2 VAMP5 VAX1 VSX1 VSX2 WHR1 WIF1 WNT10B WT1 XKR4 YJEFN3 ZDHHC24 ZIC5 ZNF232 ZNF606 ZNF710 ZNF835 ZPBP2 ZSCAN12

Column: 41467_2020_15913_MOESM13_ESM.xlsx-Sheet1-geneid
Caption: Supplementary Dataset 10
Genes (316): ABCA1 ABCA3 ABCC9 ABHD12B ACRBP ADAM30 ADAMTS20 ADCY2 ADM2 AGPAT2 AKR7L ALX1 ASCL2 ATP5MJ B3GNT2 BAIAP2L2 BARHL2 BCL2L11 BHLHE22 BNC1 BSND BTG4 C14orf39 C1QTNF9B C6orf58 C8orf48 CAPN12 CC2D1A CCDC134 CD93 CDHR5 CDKN2A CDX1 CFAP100 CFAP53 CGREF1 CHAD CIMIP1 CLCN4 CLCNKA CMTM2 CNMD CNPY1 COCH COL24A1 COMP CORO6 COX4I2 COXFA4L3 CYP26C1 CYP4F2 CYTL1 DBX1 DENND6B DHX32 DHX40 DLX1 DMRTA2 DNLZ DRD5 E2F8 EIF4E3 EMILIN3 EMX2 EPHX3 EPO ERAS ESRRG EVX2 FABP5 FAM174C FAM184B FAM217B FAM228A FANK1 FBXO44 FEZF1 FIGLA FKBP4 FNDC1 FOXB1 FOXE1 FTCD G3BP1 GAREM2 GATA3 GBX1 GCM2 GDF7 GJA3 GMPR2 GRIA3 GSC GSTZ1 HAND2 HCN1 HENMT1 HHIP HLX HMGA1 HOATZ HOOK2 HORMAD2 HOXA5 HOXA6 HOXB4 HOXC9 HOXD1 HOXD12 HSD17B14 HTR2C HTRA3 HTRA4 IFFO2 IGF2BP1 IGF2BP2 IL17RC IL17REL IRX2 IVNS1ABP IZUMO4 KAT2A KCNQ5 KCNS1 KDM2A KIAA1210 KLF11 KLF4 KLHDC7B KLHL34 KRT15 LBH LBX1 LBX2 LEFTY1 LKAAEAR1 LRRC4 LRRC73 LTK LY75 LY75-CD302 MAB21L1 MAB21L2 MAL MAMSTR MEGF10 MLNR MLX MMP23B MMRN2 MRGPRE MRGPRG MROH6 MRPL34 MSLN MST1R MT1A MT1E MT1G MT1H MTARC1 MUC6 MYO15B NDUFA13 NEFM NID2 NKX2-1 NKX2-2 NKX2-3 NKX2-5 NKX2-6 NKX2-8 NKX3-2 NPAS3 NPBWR2 NPFFR1 NPY NR2E1 NSD1 NUDT14 NUDT5 NUP210 OCA2 OLIG3 ONECUT1 OSR2 OSTM1 OTX1 OTX2 PAX5 PAX6 PAX7 PCDH17 PCDHGB6 PCDHGC4 PCK2 PDCD1 PDGFRA PDLIM1 PEAK3 PEAR1 PGF PKN1 PKP3 PLEKHA2 PLEKHG1 PNMT POLE2 PPP1R12C PRDM13 PRDM14 PRMT3 PROCA1 PROSER3 PRRX1 PSMG4 PTPA PTPRN2 PYY RAB38 RASGRP2 RASIP1 RASL12 RASSF1 RBM24 RBP1 RGL3 RGPD8 RHPN2 RIPPLY3 RNF111 RPP25 RPS6KA3 RRAD RSPH6A RSRC1 SCT SDHAF1 SEMA6A SEPTIN11 SERF2 SERINC5 SFMBT1 SFTPD SHE SHISAL2A SHOX2 SIM1 SIM2 SIX6 SLC13A5 SLC1A2 SLC30A4 SLC38A2 SLC39A13 SLC4A10 SLC4A2 SLFN13 SMIM24 SNAP25 SOX13 SOX17 SOX30 SP5 SP9 SPAG6 SPATS1 SPEG SPRED3 SPSB3 STX16 TAL1 TBX15 TBX4 TBX5 TBXT TCF15 TERT TFAP2B THBD TLX3 TMC6 TMEM171 TMEM176A TMEM184A TMEM88 TMSB4Y TP73 TPPP3 TPSG1 TRIM67 TTI2 TTLL10 TTLL8 TUBB6 TWIST2 UCN UHRF2 VAMP5 VAX1 VSX1 VSX2 WHR1 WIF1 WNT10B WT1 XKR4 YJEFN3 ZDHHC24 ZIC5 ZNF232 ZNF606 ZNF710 ZNF835 ZPBP2 ZSCAN12

Column: 41467_2020_15913_MOESM17_ESM.xlsx-Sheet1-Gene_SampleID
Caption: Supplementary Dataset 14
Genes (196): ABHD18 ABHD3 ABO ACADL ACTC1 ACTL10 ADAMTSL3 ADARB1 ADRA1D ADRA2C ALDH1L1 ALOX15B ANKRD29 ANO5 AOX1 ARHGAP40 ARMC12 ARRDC2 ARSK ASB5 ATP2A3 BNIPL BTNL9 C17orf67 CA4 CACNA1C CACNA1H CACNA2D1 CARTPT CASQ1 CASQ2 CCDC144A CCDC174 CCDC40 CCDC68 CCNA2 CD5 CDC14B CDHR5 CDKN2C CEP89 CES4A COL21A1 COL23A1 COXFA4L3 CSDC2 CTPS1 CYP2U1 CYP3A5 DERL3 DLG5 DLX5 DMD DNMT3A DOCK3 DPY19L2 ENPP6 EPPK1 FAAP24 FABP3 FBXL18 FOXK1 FSD2 FTCD GALM GATM GHRL GLB1L3 GLRX GNAZ GPATCH1 GSTM3 H2AC21 HCAR2 HEMK2 HENMT1 HMGCS1 HMGN5 HOXD1 HOXD4 HSD17B13 HSPB7 IFT57 IL36R INS-IGF2 ITGA10 JRK KL KLF8 KRT7 LARP1B LCN10 LCN6 LIG4 LRCH2 LRRC4 LRRD1 LSM11 LYVE1 MACF1 MAGI2 MAGIX MERTK MLXIPL MPP3 MPZ MSMO1 MUC13 MYOC NAV3 NEBL NELL1 NOCT NPIPB15 NPPA NRXN3 NT5DC3 NTF3 P4HA3 PABPC1L2A PABPC1L2B PAK1IP1 PAPPA PCP4 PDK4 PGBD2 PHYKPL PIP5K1B PITPNM2 PLAG1 PLLP POPDC2 POU5F1 PPM1B PPP1R10 PRDM8 PRX PSCA PTPN21 RAB40A RAD54L RBL2 RBM20 RBM48 RECQL4 REEP1 RERG RMI1 RNF224 RNLS RPS6KL1 S1PR2 SCNN1G SCT SCUBE3 SERHL2 SH3BGR SIX2 SLC16A9 SLC25A18 SLC29A2 SLC38A11 SLC45A1 SLCO4A1 SNCA SNX16 SP8 SPATA31G1 SPTSSB STARD4 STC1 STC2 TBC1D1 TCEAL2 TCEAL7 TCF7 TCIM TMEM234 TMPRSS11E TPCN2 TPSG1 TSHZ2 TSPAN12 TTC12 VCAN VEGFA ZDHHC11 ZNF223 ZNF239 ZNF320 ZNF418 ZNF469 ZNF483 ZNF552 ZNF671 ZNF75D

Column: 41467_2020_15913_MOESM5_ESM.xlsx-Sheet1-Hugo_Symbol
Caption: Supplementary Dataset 2
Genes (209): ABCB1 ABCD2 ABR ADAM29 ADGRV1 ADH1B AFF3 AKAP10 ALDH1L1 ALPK2 ANK2 ANKRD30A ARHGAP39 ARID1B ARID2 ARL6IP6 ATG13 ATP13A5 ATPAF2 B3GALT4 BARHL1 BMPR1B BRD3 BRD8 C10orf71 CAMSAP1 CCDC7 CCDC88B CCL28 CCR1 CDH13 CENPP CFAP68 CFAP74 CHPT1 CLASRP CNGB1 CNOT2 COL7A1 CPED1 CPT1A CRNN CSMD3 CUL9 DCHS2 DDHD2 DDX46 DHODH DMBT1 DMRTA1 DNAH9 DNAJA4 DNAJC14 DOCK4 DRD1 DROSHA ECM2 EIF4A3 ELAPOR1 EVC2 EVX1 EZH1 FBXL8 FCN1 FGD5 FHAD1 FNDC1 GABRA4 GAK GFOD2 GOSR1 GRIN2B HELZ HOXD3 HTR3B HYDIN IFT122 IL16 IL36R IRS4 IZUMO2 JAG2 KCNA5 KCNJ3 KIAA2012 KIF13B KIF1A KLF3 KLF9 KLHDC7A KMO KMT2E KRT40 LCTL LGI3 LILRB1 LILRB5 LIPI LRG1 LRRC4B LRTM3 LUZP2 MALT1 MARK1 MEFV MGST2 MMRN1 MSC MTG1 MUC16 NADK NBPF3 NCAM2 NDST3 NKX3-1 NLRP5 NLRP7 NOX4 NPAS1 NPHP3 NPTX1 NR3C1 NRG2 NUTM1 NYNRIN OTOF PCDHGA3 PHF8 PIK3AP1 PIK3R1 PIK3R2 PJVK PLEKHA5 PLEKHB2 PLSCR3 PLXNA4 POTEC PRAM1 PROX2 PRTG PTH2R PXMP2 RACGAP1 RAD17 RALA RAMP1 RANBP2 RANBP6 RAPGEF2 RASA3 RBM15B RBM28 RGR RGS17 RIMS1 RRBP1 SEC24D SETBP1 SIGLEC1 SLC22A25 SLC25A52 SLFN12L SNX20 SORCS2 SPART SPTBN4 SREK1 SRRM2 SRRM4 STARD3NL SVEP1 SYDE2 SYNE2 TAS1R1 TGM2 TMEM108 TMEM132D TMEM177 TMF1 TNNI3K TNR TOR2A TRIM77 TSPAN32 TTC17 UBE2O UGT1A9 USP47 USP5 VANGL1 VASN VCAM1 VPS13D VWA5B1 WNK2 WWC3 XIRP2 XRN2 YIPF4 ZBTB20 ZC3H10 ZC3H4 ZFR ZNF277 ZNF407 ZNF470 ZNF585B ZNF654 ZNF829

Column: 41467_2020_15913_MOESM8_ESM.xlsx-Sheet1-9p24_3
Caption: Supplementary Dataset 5
Genes (11): DMRT1 DMRT2 DMRT3 DOCK8 FOXD4 KANK1 KCNV2 SMARCA2 VLDLR WASHC1 ZNG1A
